Paper: PMC8698463
Gene lists read by software from the paper's tables and supplementary files (Rummagene). Names were converted to human gene symbols, whatever the organism studied; row order is not kept.

Column: biomolecules-11-01780.nxml--Chr__1
Caption: for GE detected six additive-by-additive epistatic effects for 12 QTLs in the three SLs (**Table 3**)  Epistatic interaction between QTLs detected by the ICIM-EPI methodC2C3C5C4C6C8A2C9
Genes (7): C2, C3, C4A, C5, C6, C7, C9

Column: biomolecules-11-01780.nxml--Chr__2
Caption: for GE detected six additive-by-additive epistatic effects for 12 QTLs in the three SLs (**Table 3**)  Epistatic interaction between QTLs detected by the ICIM-EPI methodC2C3C5C4C6C8A2C9
Genes (6): C2, C3, C4A, C5, C6, C9
